Paper: PMC7121396
Gene lists read by software from the paper's tables and supplementary files (Rummagene). Names were converted to human gene symbols, whatever the organism studied; row order is not kept.

Column: 978-1-59745-494-0_Chapter_1.nxml--Codon
Caption: the preferred codons for arginine, but the codon CGG is also frequently used. Table **1**  Codon usage of 2,280 coding sequences of maize genesGCUGCCGCAGCGAGGCGCAGACGTCGGCGAAACAATGACGATTGCTGT
Genes (10): AGA CGA GCA GCG GLS GLYAT GUCY2C SERPINA1 TGM2 UGT8
